Paper: PMC12678251
Gene lists read by software from the paper's tables and supplementary files (Rummagene). Names were converted to human gene symbols, whatever the organism studied; row order is not kept.

Column: fimmu-16-1644861.nxml-Table_1-Target_genes
Genes (5): FOXM1, FRMD3, MAP3K1, MYH9, PARP1
